Paper: PMC6592156
Source: Rummagene, which extracts columns of genes from supplementary tables. Genes are given as human symbols even where the study used another organism, and not in the table's order.

Column: EN-006-C8EN01054D-s002.xlsx-pH-GeneID
Caption: Click here for additional data file
Genes (383): A1BG A2M ACTN1 ACTN4 ACTR2 ACTR3 ACY1 ADAM10 ADAMTS13 ADH1B AFM AGT AHNAK AHSG ALB ALDOA ALDOB AMBP AMY2B ANG ANGPTL6 ANK1 ANXA1 ANXA2 ANXA5 ANXA6 APCS APMAP APOA1 APOA2 APOA4 APOA5 APOB APOC1 APOC2 APOC3 APOC4 APOD APOE APOF APOH APOL1 APOM ARG1 ARPC1B ASPN ATP2A2 ATP2A3 ATP5F1A ATP5F1B ATP5F1C AZGP1 AZU1 B2M BIN2 BLMH C1QA C1QB C1QC C1R C1S C2 C3 C4A C4B C4BPA C4BPB C5 C6 C7 C8A C8B C8G C9 CA1 CA2 CALD1 CALML5 CALR CAMP CANX CAP1 CAPN1 CAPNS1 CAPZA1 CASP14 CAT CAVIN2 CD36 CD5L CD9 CDH1 CDH5 CDSN CETP CFB CFD CFH CFHR1 CFHR2 CFHR4 CFHR5 CFI CFL1 CFP CHAD CKAP5 CKM CLIC1 CLTC CLU CNDP1 CNN2 COL12A1 COLEC11 COMP CORO1A CORO1C CP CPB2 CPN1 CPN2 CRTAC1 CS CSRP1 CSTA CTSB CTSD CTSH CTSS CTTN DCD DEFA1 DES DNM1L DSC1 DSC3 DSG1 DSP ECM1 EEF1A1 EEF2 EMILIN1 ENDOD1 ENO1 ENO3 EPB41 EPB42 ERP44 F10 F11 F11R F12 F13A1 F13B F2 F5 F9 FABP5 FBLN1 FCN1 FCN2 FCN3 FERMT3 FGA FGB FGG FHL1 FLNA FLNC FLOT2 FN1 GANAB GAPDH GC GGCT GLIPR2 GP1BA GPD2 GPLD1 GPX1 GPX3 GSN H1-2 H1-5 HABP2 HBA1 HBB HGFAC HLA-A HNRNPK HP HPR HPX HRG HSP90AA1 HSP90AB1 HSP90B1 HSPA5 HSPA8 HSPB1 HSPD1 HSPE1 IDH2 IGF2 IGFALS IGFBP2 IGFBP3 IGFBP4 IGFBP5 ILK IQGAP2 ITGA2 ITGA2B ITGA6 ITGB1 ITGB3 ITIH1 ITIH2 ITIH3 ITIH4 JCHAIN JUP KIF2A KLKB1 KNG1 LACRT LBP LCN1 LDHA LDHB LGALS1 LGALS3BP LGALS7 LIMS1 LMNA LPA LRG1 LTBP1 LTF LUM LYZ MAN1A1 MASP1 MASP2 MDH2 MMRN1 MPO MSN MST1 MYH1 MYH4 MYH7 MYH9 MYL12B MYL6 NES NID1 NME1 NNT ORM1 ORM2 OSM P4HB PARVB PCOLCE PCSK9 PCYOX1 PDGFB PDIA3 PDIA6 PDLIM1 PECAM1 PEPD PF4 PF4V1 PFN1 PGK1 PGLYRP2 PIGR PIP PKM PKP1 PLEK PLG PON1 PON3 PPBP PPIA PPIB PPIF PRDX1 PRDX2 PRDX6 PRG4 PRKCSH PROC PROS1 PROZ PSMA7 PTPRC QSOX1 RAB27B RAN RAP1B RBP4 RNASE4 ROCK2 RPN1 RTN4 S100A12 S100A4 S100A7 S100A8 S100A9 S100P SAA1 SAA2 SAA4 SBSN SELENBP1 SELENOP SERPINA1 SERPINA10 SERPINA3 SERPINA4 SERPINA5 SERPINB12 SERPINB3 SERPINC1 SERPIND1 SERPINF1 SERPINF2 SERPING1 SLC25A3 SLC2A1 SLC4A1 SLPI SOD2 SPARC SPP2 SPTA1 SPTB STIM1 STOM TBXAS1 TF TFPI TGFB1 TGFBI TGM1 TGM3 THBS1 THBS4 TLN1 TMOD3 TNC TNXB TPI1 TPM1 TPM4 TTN TTR TUBA1C TUBA4A TUBB TUBB1 TXN VAPA VASP VCL VCP VDAC1 VDAC3 VEGFA VIM VTN VWF WDR1 YWHAE YWHAZ ZG16B ZYX

Column: EN-006-C8EN01054D-s002.xlsx-Temperature-GeneID
Caption: Click here for additional data file
Genes (507): A1BG A2M ACLY ACO2 ACTN1 ACTN4 ACTR2 ACTR3 ADAM10 ADAMTS13 ADD1 ADIPOQ AFM AGT AHSG ALB ALDH16A1 ALDH1A1 ALDOA ALDOB AMBP ANG ANGPTL3 ANGPTL6 ANK1 ANXA1 ANXA2 AP1B1 APCS APMAP APOA1 APOA2 APOA4 APOA5 APOB APOC1 APOC2 APOC3 APOC4 APOD APOE APOH APOL1 APOM ARG1 ARHGAP45 ARPC1B ARPC2 ARPC3 ARPC4 ASL ASPN ATP2A2 ATP2A3 ATP5F1A ATP5F1B ATP5F1C ATP5PO ATRN AZGP1 AZU1 B2M B4GALT1 BCHE BIN2 BLMH BLVRB BPIFB1 BTD C1QA C1QB C1QC C1R C1RL C1S C2 C3 C4A C4B C4BPA C4BPB C5 C6 C7 C8A C8B C8G C9 CA1 CALD1 CALML5 CALR CAMP CANX CAP1 CAPN1 CAPNS1 CAPZA1 CAPZA2 CAPZB CASP14 CASS4 CAT CAVIN2 CCT2 CCT3 CCT5 CCT6A CD14 CD36 CD59 CD5L CD9 CDH1 CDH5 CETP CFB CFD CFH CFHR1 CFHR2 CFHR4 CFHR5 CFI CFL1 CFP CKM CLEC3B CLIC1 CLINT1 CLTC CLU CNDP1 CNN2 COLEC10 COLEC11 COMP COPA COPB1 COPB2 CORO1A CORO1C COX5A CP CPB2 CPN1 CPN2 CPT1A CRP CRTAC1 CS CSRP1 CSTA CTBS CTSD CTSS CTTN CYC1 DAAM1 DBN1 DCD DCTN1 DDOST DECR1 DEFA1 DES DIAPH1 DLD DMTN DNM1L DPYSL2 DSC1 DSC3 DSG1 DSP DSTN ECHS1 ECM1 EEF1A1 EEF1G EFEMP1 EHD1 EHD3 EMILIN1 ENDOD1 ENO1 ENPP2 EPB41 EPB42 ERP29 ERP44 ESYT2 ETFA ETFB F10 F11 F11R F12 F13A1 F13B F2 F5 F9 FABP5 FASN FBLN1 FCGBP FCN1 FCN2 FCN3 FERMT3 FETUB FGA FGB FGG FGL1 FHL1 FHOD1 FKBP1A FKBP3 FLII FLNA FLOT1 FLOT2 FN1 FUCA1 FUCA2 GANAB GAPDH GC GGCT GGH GLUD1 GNA13 GNB1 GOT2 GP1BA GP5 GPD2 GPLD1 GPX1 GPX3 GSN GSPT1 GSR GSTO1 H1-2 HABP2 HADHA HAL HBA1 HBB HGFAC HLA-A HLA-E HMGB1 HMGB2 HP HPD HPR HPX HRG HSD17B10 HSD17B4 HSP90AA1 HSP90B1 HSPA5 HSPA8 HSPA9 HSPB1 HSPD1 HSPE1 HSPG2 HYOU1 IDH2 IGF2 IGFALS IGFBP2 IGFBP3 IGFBP4 IGFBP5 ILK INHBE IQGAP2 ITGA2 ITGA2B ITGA6 ITGB1 ITGB3 ITIH1 ITIH2 ITIH3 ITIH4 JCHAIN JUP KIF2A KIF5B KLKB1 KNG1 LASP1 LBP LCAT LCN1 LDHA LGALS7 LIMS1 LPA LRBA LRG1 LTA4H LTBP1 LTF LUM LYZ MAN1A1 MANF MASP1 MASP2 MBL2 MDH2 ME2 MLEC MMRN1 MPO MSN MST1 MYH9 MYL12B MYL6 MYLK NAGLU NCKAP1L NID1 NME1 NNT OGDH OIT3 ORM1 ORM2 OSM P4HB PAICS PARVB PCBP1 PCOLCE PCSK9 PCYOX1 PDCD6IP PDGFB PDIA3 PDIA6 PDLIM1 PDLIM5 PEBP4 PECAM1 PEPD PF4 PF4V1 PFKL PFKP PFN1 PGLYRP2 PHB1 PHB2 PIGR PIP PIP4K2A PKM PKP1 PLA2G7 PLEC PLEK PLG PLTP PON1 PON3 PPA2 PPBP PPIA PPIB PPIF PPP2R1A PRDX1 PRDX3 PRDX5 PRDX6 PRG4 PRKCA PRKCB PRKCSH PROC PROS1 PTPRC PTPRJ PZP QSOX1 RAB14 RAB27B RAB32 RAB5C RAN RAP1B RASA3 RASGRP2 RBP4 RELN RNASE4 RNH1 ROCK1 ROCK2 RPN1 RPN2 RTN4 S100A12 S100A4 S100A7 S100A8 S100A9 SAA1 SAA4 SBSN SCGB3A1 SDHA SELENOP SELP SEPTIN7 SERPINA1 SERPINA10 SERPINA3 SERPINA4 SERPINA5 SERPINA6 SERPINA7 SERPINB1 SERPINB12 SERPINC1 SERPIND1 SERPINF1 SERPINF2 SERPING1 SHBG SLC25A11 SLC25A3 SLC25A5 SLC25A6 SLC2A1 SLC4A1 SOD2 SPARC SPP2 SPTA1 SPTB SPTBN1 SRC STAT3 STAT5A STIM1 STOM SUCLG1 TAGLN2 TBXAS1 TCP1 TF TFPI TGFB1 TGFBI TGM1 TGM3 THBS1 THBS4 TJP2 TLN1 TMOD3 TNXB TPI1 TPM3 TPM4 TPP1 TREML1 TTN TTR TUBA1C TUBA4A TUBB TUBB1 TUFM TXN UNC13D VAPA VASP VCL VCP VDAC1 VDAC3 VEGFA VIM VNN1 VTN VWF WDR1 WDR44 YWHAE YWHAG YWHAH YWHAQ YWHAZ ZYX

Column: EN-006-C8EN01054D.nxml--Unnamed_6
Caption: **Table 1**  Twenty most abundant proteins in the pH and temperature experimentsCFDGPX1ALDOBARPC1BTUBA1CCDH1IGFBP4IGFBP5CSRP1SAA1CPB2IGF2CTSSSOD2ATP5C1VASPIQGAP2GPD2MASP2LTBP1
Genes (20): ALDOB ARPC1B ATP5F1C CDH1 CFD CPB2 CSRP1 CTSS GPD2 GPX1 IGF2 IGFBP4 IGFBP5 IQGAP2 LTBP1 MASP2 SAA1 SOD2 TUBA1C VASP
